Paper: PMC4674317
Gene lists read by software from the paper's tables and supplementary files (Rummagene). Names were converted to human gene symbols, whatever the organism studied; row order is not kept.

Column: v1.xml-Table_1-Gene
Genes (20): PRKN, SLC17A5, ITM2B, LRRK2, TARDBP, CYP27A1, NPC1, PSEN1, SLC9A6, NPC2, SNCA, PANK2, PSEN2, APP, ATP6AP2, GRN, CLN6, CNBP, DMPK, PRNP
